Paper: PMC4751866
Source: Rummagene, which extracts columns of genes from supplementary tables. Genes are given as human symbols even where the study used another organism, and not in the table's order.

Column: v1.xml-Table_1-Target_Gene
Genes (6): GAPDH, EGFR, BCL2L11, PTGS2, IL6, CXCL8

Column: v1.xml-Table_5-GeneSymbol
Genes (30): TMED5, EGR3, CC2D2B, ASB12, BCL2L11, TPM1, GBP1, EGFR, PPP1R3B, KLF10, DYNLT2, PTGS2, VWA3A, BTNL8, ZNF750, HBA2, IFIT3, CXCL8, IL6, SYT15, TRIB1, PTGER4, SLC6A19, NKX1-1, ID2, LAMA3, ADAMTS1, BICD1, ATF3, IL23A

Column: v1.xml-Table_6-GeneSymbol
Genes (98): JADE2, PTPRE, CXCL1, TOB2, CCND1, ZC3HAV1, RUNX1, SFN, NFKBIZ, ANKLE2, TFRC, FN1, EPPK1, MUC20, HSPA1A, RHOB, FAT2, SOCS3, RIN2, PDGFA, RIPK4, CYGB, HSPA1B, ELL2, MFAP5, CALM1, FRMD8, SFPQ, SLC17A5, DUSP4, FOSL2, TRIB1, PLK3, CXCL8, FLRT3, EGR2, VANGL1, EIF4E2, TNNI2, SPRR1B, HSPA2, CYP1A1, AQP3, KLF10, ID1, JUN, FOSB, MEST, EGR3, RBM12, S100A10, MAT2A, CCNYL1, MT1X, PIK3R1, IL6, DIDO1, NANOS1, GBP1, CYP1B1, PMEPA1, PHACTR3, FASTKD5, C1orf116, KLF2, PSPC1, THBS1, CCL20, TIPARP, DUSP6, ZNRF3, KLF3, TIMP3, ABCC3, KRT6B, CXCL2, IRF2BPL, DNAJA1, BCL11B, HMGB3, ZC3HAV1L, TLE4, IER3, NEK6, NT5DC2, MAFB, FAABTP, FOS, COA1, SOWAHC, DSEL, MAP3K8, LAMA3, HES1, SERPINB2, SOX9, TRIM73, SNAI2

Column: v1.xml-Table_7-GeneSymbol
Genes (32): CEBPG, PIK3C2A, U2SURP, CHAC1, TRIB3, PSAT1, RIGI, OSMR, RGS2, HERPUD1, PNISR, RCOR3, YARS1, MALSU1, ASNS, WDR33, TJP2, SESN2, TARS1, MTBP, CTH, RBM39, GDF15, HNRNPU, DDIT3, MBD5, STC2, ABL2, RANBP2, PSIP1, GART, SCEL
